Source: Rummagene, which extracts columns of genes from supplementary tables. Genes are given as human symbols even where the study used another organism, and not in the table's order.

Genes (11): PPARG PDE4B AKR1C3 MMP13 HSPA8 MAOB AR NOS3 MMP3 QPCT BCHE
Column: 12672_2025_Article_3734.nxml-Table_4-Gene

Paper: PMC12521670
